Gene lists read by software from the paper's tables and supplementary files (Rummagene). Names were converted to human gene symbols, whatever the organism studied; row order is not kept.

Genes (864): AARS1, AASS, ABCC5, ABCG1, ABLIM3, ACADM, ACLY, ACSL6, ACTN2, ACTN3, ACTR3, ADA, ADAMTSL3, ADCY3, ADGRL2, AGGF1, AIF1, AK1, AKAP3, AKAP6, ALDH1B1, ALOX5AP, ALPK3, ANGPTL2, ANKRD12, ANKRD6, ANOS1, ANXA1, ANXA2, ANXA4, ANXA7, AOAH, AOC3, APLNR, APLP2, APOBEC3C, APOC1, APOE, APOM, APP, AQP4, ARB2A, ARF3, ARFGAP2, ARG2, ARHGAP25, ARHGDIB, ARHGEF17, ARHGEF2, ARHGEF9, ARL4C, ARMCX2, ARPC1B, ARPC5, ART3, ASAP2, ASB9, ASF1A, ASTN1, ATP1A1, ATP1B3, ATP2B2, B2M, B4GAT1, BAG2, BAZ1A, BBLN, BBS4, BCHE, BEX4, BGN, BID, BLM, BMP5, BOLA2, BPHL, BST2, BTG1, C1orf21, C3AR1, CA3, CACNA1S, CACNB3, CACNG1, CALU, CAMK2A, CAMSAP2, CAP1, CAPN6, CAPZA1, CASP1, CASP3, CASP4, CASP7, CAV1, CAV2, CAV3, CBL, CBR1, CBX1, CBX7, CCL2, CCL5, CCL8, CCN4, CCND1, CCND2, CD14, CD151, CD2, CD200, CD34, CD48, CD53, CD81, CD83, CD86, CD93, CDC25B, CDC40, CDH5, CDK2AP1, CDK6, CDKN2B, CES1, CHAF1B, CHGA, CHMP2B, CHN1, CHP1, CHRNA5, CHST1, CHST7, CHTOP, CILP, CIRBP, CKAP4, CKMT2, CLCN1, CLCN5, CLDN5, CLEC11A, CLIC1, CLIC4, CLTCL1, CNKSR2, CNN3, CNOT4, COIL, COL15A1, COL18A1, COL1A1, COL1A2, COL3A1, COL4A1, COL4A2, COL5A2, COL6A1, COL6A2, COL6A3, COPE, COX4I1, COX5A, CPE, CPS1, CRIP2, CRTAP, CRY1, CRY2, CRYBG1, CSE1L, CSF1R, CSF2RB, CSK, CSPG4, CSTF2T, CTDSPL, CTNNBIP1, CTSK, CTSO, CTSS, CTTN, CUL3, CUL5, CX3CL1, CXCL10, CXCL9, CXCR4, CYFIP1, CYP4B1, DAB2, DACH1, DAPK1, DBN1, DCHS1, DDN, DECR1, DEGS1, DEK, DENND5A, DEPP1, DHFR, DHPS, DIAPH2, DIMT1, DIO3, DIP2C, DKK3, DLC1, DLK1, DNAJB9, DNMT1, DOCK1, DOCK10, DOLPP1, DPYSL2, DYRK3, DZIP3, E2F3, ECM2, ECPAS, EDNRA, EDNRB, EEF1A1, EEF1D, EFCAB14, EFEMP2, EFNA1, EGFR, EIF2A, EIF2AK2, ELMO1, EMP1, EMP3, EN2, ENDOG, ENO1, ENPP2, ENTREP3, EPB42, EPHB1, EPS15, ESM1, ETS1, ETV6, EXOC3, EXOSC10, EXOSC7, EXOSC8, EXT1, F2R, F3, FAAH, FABP4, FABP5, FAH, FAM171A1, FAM216A, FAM50A, FAM50B, FAP, FAT1, FAU, FBXL7, FBXO21, FCER1A, FCER1G, FCGRT, FGF9, FGL2, FGR, FHIT, FKBP1A, FLI1, FLOT1, FMOD, FOXN2, FOXO1, FOXO3, FPR3, FSCN1, FUBP1, FUCA1, FYN, FZD6, G3BP2, GADD45A, GALNS, GATD3, GDPD5, GEM, GGPS1, GJA1, GJA4, GLMN, GLUD1, GMFG, GNAI1, GNB1, GNG11, GNLY, GOT2, GPRASP1, GREM1, GSTA4, GUCY1A1, GUCY1A2, GZMA, GZMH, H2BC12, H2BC5, H6PD, HARS2, HCLS1, HDAC3, HDAC5, HDDC2, HDGF, HEPH, HHEX, HIBCH, HIF1A, HLA-DMB, HLA-DPA1, HLA-F, HLX, HMG20B, HMGCR, HMGN1, HNRNPDL, HNRNPU, HOXB7, HPCAL1, HPN, HRK, HSD11B1, HSPA6, HSPB2, HSPB6, HSPG2, HTRA1, HYAL1, HYAL2, ICAM2, ID2, IDO1, IFI16, IFI27, IFI44, IFI6, IFIT1, IFIT2, IFIT3, IFIT5, IFITM2, IFITM3, IFNGR2, IFT25, IGF1, IGFBP2, IGFBP3, IGFBP4, IGFBP7, IGSF6, IK, IL1R2, IL32, IL3RA, IL4R, IMP4, IMPDH1, IMPDH2, INHBB, INSIG1, INSIG2, IQGAP1, IQGAP2, IRAG2, IRAK1, IRF3, ISCA1, ISG15, ITGA6, ITGAE, ITGAM, ITGB2, ITGB3BP, ITGB5, ITIH4, ITM2A, ITPKB, ITPR1, ITPRID2, JADE2, JAM3, JCAD, JUNB, KAZALD1, KBTBD2, KCND3, KCNJ8, KDR, KIF1B, KIT, KITLG, KL, KLRB1, KPNA2, LAMA4, LAMB1, LAMB2, LAMC1, LANCL1, LAPTM5, LARP4B, LAS1L, LASP1, LBP, LCP1, LDB2, LETMD1, LGALS1, LGALS3, LGALS3BP, LGI1, LHFPL2, LILRB5, LIPA, LIPT1, LMO1, LMOD1, LOX, LOXL1, LPP, LSM14A, LST1, LTBP2, LTBP4, LUC7L3, LUM, LUZP1, LY86, LY96, LYN, LYPLA1, MAL, MALT1, MAMLD1, MAN2B1, MAP4K4, MAPK12, MARCKS, MARCKSL1, MAST4, MBD4, MDC1, MDH2, ME2, MECOM, MEOX1, MEST, MFHAS1, MGLL, MGP, MIA2, MICAL2, MIF, MIPEP, MKLN1, MLLT11, MRPL23, MRPL49, MRPS14, MSN, MSTN, MSX1, MTCL1, MTMR4, MX1, MX2, MXRA5, MYBPH, MYD88, MYF6, MYH10, MYH9, MYO10, MYO1B, MYO1D, MYOC, MYOZ2, N4BP2L1, NAA10, NAMPT, NDC80, NDUFAB1, NDUFS2, NENF, NFATC3, NGDN, NID1, NID2, NKG7, NMT1, NNT, NOTCH3, NOTCH4, NQO1, NR2C1, NRP1, NT5C2, NUCB1, NUDC, OARD1, OAS2, OCRL, ODF2, OIP5, OLFM1, OLFM4, OLFML1, OLFML2B, ORC3, OSTF1, OTUD4, P2RX3, P2RX5, P2RY2, P4HB, PABPC1, PABPC4, PAF1, PAMR1, PAN2, PANX1, PARM1, PARVA, PBX3, PCDH17, PCDH8, PCLAF, PCNT, PCOLCE, PCSK5, PDE4DIP, PDGFRB, PDHA1, PDHB, PDZD2, PEA15, PECAM1, PEG10, PENK, PFKFB2, PFN1, PGAM2, PGK1, PHIP, PHKG1, PHLDA1, PHTF1, PICK1, PIGH, PIK3CG, PINK1, PITPNM1, PKNOX1, PKP1, PKP2, PLAU, PLCG2, PLEKHB1, PLEKHO2, PLOD1, PLOD2, PLS3, PLXND1, PMAIP1, PMP22, PNISR, PNP, POLD4, POLR2C, POLR2D, POLR2I, POLR2J, PON2, POP5, POU3F2, PPARG, PPIA, PPIC, PPM1B, PPM1H, PPP1R16B, PPP1R3D, PPP1R7, PPP2R3A, PQBP1, PRCP, PRDM1, PRKAA2, PRKAB2, PRKAG1, PRKAR2B, PRP4K, PRPF31, PRPH2, PRRG1, PRUNE2, PSMB8, PSMB9, PSMC3, PSMD8, PTGDS, PTN, PTPN9, PTPRB, PTPRE, PTPRO, PTPRR, PTTG1IP, PUM1, PURA, PVALB, PXDN, QPCT, RAB13, RAB31, RAI14, RALB, RAP2A, RAPGEF5, RASGRP2, RASSF2, RBFOX2, RBM5, RBP1, RCBTB2, RCHY1, RCN1, RECK, RFTN1, RGL1, RHOG, RIN2, RIOX2, RIPOR2, RIT1, RMND5A, RNASE1, RNASE6, RNF6, RPA1, RPL3, RPL3L, RPP40, RPS4Y1, RRAS, RRAS2, RRM1, RSBN1, RUFY3, RUSC1, RYR1, S100A10, S100A11, S100A13, S100A4, S1PR1, SAMD4A, SASH1, SAT1, SCN2B, SEC24D, SEL1L3, SEMA4D, SEPTIN4, SEPTIN9, SERBP1, SERINC5, SERPINB9, SERPINH1, SERPINI1, SF3A3, SFMBT1, SFRP4, SGCB, SGCE, SGCG, SH2B3, SH3BGRL, SH3BP5, SHMT2, SIK2, SIVA1, SKI, SLC12A2, SLC1A7, SLC25A5, SLC29A2, SLC35A3, SLC39A14, SLC7A1, SLC7A6, SLC9A6, SLC9A8, SLCO2B1, SLPI, SMAD9, SMAGP, SMARCA1, SMS, SNAI2, SOCS2, SORD, SOX15, SOX4, SP4, SPARC, SPARCL1, SPCS2, SPRY1, SPRYD7, SPTA1, SQLE, SREBF1, SRGAP3, SRP54, SRPX, SRSF5, SRSF7, SSBP2, SSPN, SSX2IP, ST6GALNAC2, STAG1, STAT6, STK10, STK38L, STK39, STOM, STS, STX16, STX2, SUCLA2, SV2B, SYF2, SYT11, TAF10, TAF12, TAF7, TAGLN2, TANC2, TBC1D9, TCF4, TCTA, TENM4, TFEC, TFPI2, TGFB1I1, TGFB2, TGFB3, TGIF2, THAP12, THBS3, THBS4, THUMPD1, THY1, TIE1, TIMP1, TIMP2, TKT, TLR5, TM4SF1, TMED5, TMEM123, TMEM243, TMEM59, TMSB10, TMSB4X, TNC, TNFAIP1, TNFAIP3, TNFRSF10B, TNFRSF21, TNFRSF25, TNFSF10, TNN, TNPO3, TOB2, TOP2A, TOR1AIP1, TP53I11, TP53I3, TPBG, TPM4, TPR, TRAF5, TRAK1, TRAK2, TRAM2, TRAPPC6A, TRIB2, TRIL, TRIM22, TSC22D1, TSPAN6, TSPAN9, TSPO, TSR2, TUFM, TUSC3, TYROBP, U2SURP, UAP1, UBE2B, UBE2C, UBE2L6, UBQLN2, UCHL1, UCHL3, UCP2, UNC13B, UNC5B, UNG, UPF3A, UQCRQ, USO1, UTRN, VAMP8, VASH1, VEGFB, VIM, VLDLR, VPS8, WARS1, WBP4, WDR77, WEE1, WIPF1, WSB2, XAF1, XRCC5, YAP1, YES1, YPEL1, YWHAB, ZBTB16, ZBTB22, ZBTB40, ZC3H3, ZC3HAV1, ZFHX3, ZFP37, ZNF175, ZNF211, ZNF23, ZNF274, ZNF45, ZNF76, ZNF84, ZXDA, ZZZ3
Column: JCSM-12-629-s001.xlsx-Meta_gene_DE_-_Y_RET-Gene_Symbol
Caption: in Table 2, with full lists of DE (plus RRHO) genes provided in Table **S1**  Table S1. Supporting information  Click here for additional data file

Genes (424): ABCG1, ABI2, ACTN2, ACTN3, ADA, ADAM12, ADAM28, ADAMTS2, ADCYAP1R1, ADGRG2, ADRM1, AGT, AHNAK, ALDH1A2, ALPK3, AMFR, ANKS1A, ANXA11, ANXA7, APOE, ARF1, ARF6, ARHGAP4, ARHGDIB, ARIH1, ART3, ASB9, ASMTL, ATP2B4, BCAM, BGN, BRD3, BTBD8, BTD, BTF3, BTG2, CAMK2A, CAP2, CAPN6, CAV2, CAV3, CBR1, CBX7, CCL16, CCL18, CCL5, CCNT1, CCRL2, CCT5, CD74, CD8A, CD93, CDH5, CDV3, CEBPB, CEP104, CETN3, CETP, CFI, CFLAR, CGRRF1, CHKA, CHN1, CHST1, CILP, CKMT2, CLDN5, CLIC5, CLIP2, CNBP, CNN1, COL15A1, COL18A1, COL1A1, COL1A2, COL3A1, COL4A1, COL4A2, COL5A2, COL6A1, COL6A3, CREG1, CST3, CTH, CTNNBIP1, CTSD, CXCL9, CYP1B1, CYP2J2, DACH1, DDX23, DGKA, DGKE, DHRS1, DHRS3, DNAJB12, DNAJB9, DUSP3, ECPAS, EEF1A2, EEF2, EFEMP2, EFNA1, EIF2S1, EIF3I, EIF4E, ELOVL2, ELP4, EMD, EMP2, ENPP2, EPB41L1, EPHA2, EPHB4, EPHX1, ERI3, ESM1, ESRRG, ETS1, F8, FABP4, FARP1, FAT1, FBP2, FBXL7, FBXO21, FEZ2, FGF12, FGL2, FHIT, FMO1, FN1, FOXJ3, FOXO3, FRZB, FSCN1, FXR1, G3BP2, GABBR1, GALNT2, GBP1, GCAT, GDPD5, GEMIN2, GGT5, GLUL, GNG11, GUCY1A2, GZMK, H2BC12, HAS2, HIBCH, HIRA, HIVEP2, HK2, HLA-DMB, HLA-DPB1, HMGCL, HMHB1, HOMER3, HOXB3, HSD11B1, HSPA2, HSPB1, HSPG2, HTR2A, ICAM2, ID3, IDI1, IFI27, IFI44, IFIT3, IFRD1, IFT25, IGF1, IGF2R, IGFBP2, IGFBP3, IGFBP7, IL3RA, ILF3, IMPDH2, INHBA, IPO5, IRF7, ISG15, ITPKB, IZUMO4, JUND, KARS1, KAZALD1, KIAA0040, KIF1B, KL, LAMA3, LAMA4, LAMB1, LAMB3, LAMC1, LANCL1, LAPTM4B, LASP1, LBP, LDAF1, LDB2, LIMS1, LMOD1, LOXL2, LPAR4, LPP, LRCH1, LSM12, LSP1, LUZP1, MAP3K11, MAP4K1, MAP4K4, MARCO, MARF1, MBOAT2, MED6, MEF2D, MEST, MFNG, MGP, MID1, MTHFD2, MXRA5, MYBPC2, MYH3, MYH9, MYOM2, MYOZ2, NAP1L4, NCOA6, NDUFB8, NECTIN2, NFATC2IP, NFE2L2, NID1, NID2, NINL, NLRP1, NOLC1, NPY1R, NQO1, NRP2, NT5C2, NUCLEOLIN, NUDC, OAS2, ODC1, OLFM4, OLFML2B, OSER1, OXCT1, PA2G4, PALLD, PARP4, PCDH17, PCNA, PCNT, PDE4B, PDE4DIP, PDE9A, PDGFRB, PDHA1, PDLIM3, PEA15, PECAM1, PEG10, PFN2, PGGT1B, PGK1, PHLDB1, PIGB, PIM1, PKM, PKP1, PLA2G4C, PLCG1, PLCG2, PLIN2, PLN, PLOD1, PLPBP, PNMT, POLR2C, POLR2E, PON2, PON3, PPARA, PPIP5K2, PPP1R15A, PPP1R16B, PPP1R7, PRCP, PRDM1, PRKAA2, PSMD2, PSMD4, PTGDS, PTPN11, PUM1, PXDN, RAB2A, RAI14, RAMP2, RAN, RBM8A, RBP1, RCAN1, RGL1, RMND5A, RNF44, RPL12, RPL3L, RPN2, RUVBL2, SAP18, SASH1, SDC3, SDC4, SEC24D, SEMA3E, SEPTIN4, SERBP1, SERINC5, SERPINA5, SERPINH1, SGCG, SGTA, SH2B3, SIK2, SLC16A7, SLC7A5, SLPI, SMAD1, SNRPD3, SOCS2, SON, SORT1, SOX9, SPAG9, SPARC, SPCS2, SPOCK1, SPOP, SPTB, SRSF10, SRSF3, SRSF7, ST3GAL5, STAB1, STARD5, STARD8, STAT4, SULT1A2, SURF2, SV2B, SYCP2, SYT11, TBC1D9, TCAP, TCEAL1, TECPR2, TERF2, TFRC, TGFB1I1, TGFB3, TGFBR3, THBS4, THY1, TIE1, TJP2, TNFRSF25, TNFSF10, TNNI3, TNPO3, TOB2, TP53I3, TPM3, TRAF5, TRAK2, TRIL, TRO, TRPC6, TSC22D1, TSN, TSPAN7, TSR1, TUBB, TUBB4B, TUSC3, TWF2, UBE2N, UBL4A, UBQLN2, UBR2, UCP2, UGP2, USP10, USP13, USP2, USP7, USP9Y, VASH1, VEGFC, VIPR2, VSTM4, WARS1, WDR37, WIPF1, WNK1, YIF1A, YPEL1, YWHAB, ZBTB16, ZC3H3, ZFP36, ZNF274, ZNF33B, ZNF473, ZNF85
Column: JCSM-12-629-s001.xlsx-Meta_gene_DE_-_O_RET-Gene_Symbol
Caption: in Table 2, with full lists of DE (plus RRHO) genes provided in Table **S1**  Table S1. Supporting information  Click here for additional data file

Genes (1532): ABCA6, ABCC1, ABCC4, ABCG1, ABHD2, ABI2, ABLIM1, ABLIM3, ACAA1, ACAA2, ACACB, ACADS, ACADSB, ACADVL, ACLY, ACO2, ACOX3, ACP2, ACSL6, ACTN2, ACTR3, ACVR1, ACY1, ADAM19, ADAM23, ADCY1, ADCY3, ADGRL2, ADK, ADM, ADRA1D, AFF1, AGFG1, AGGF1, AGL, AHCYL1, AHCYL2, AHR, AKAP1, AKAP11, AKAP3, AKR1A1, AKT3, ALDH1B1, ALDH4A1, ALMS1, ALPK3, AMD1, AMOT, AMOTL2, AMPD3, AMT, ANGPTL2, ANK1, ANK3, ANKRD1, ANKRD12, ANOS1, ANP32B, ANXA2, ANXA4, ANXA6, ANXA7, AOAH, AOC3, AP1S2, AP2A2, AP3S1, AP4M1, APBB1, APLNR, APLP2, APOBEC2, APOC1, APOE, APOM, APOOL, APP, AQP1, AQP4, ARB2A, ARCN1, ARFGAP2, ARG2, ARHGAP12, ARHGAP25, ARHGAP26, ARHGAP35, ARHGDIB, ARHGEF2, ARHGEF9, ARL4C, ARNT, ARPC1B, ARPP19, ARSB, ASAP2, ASB9, ASF1A, ASPA, ASXL1, ATF3, ATF4, ATIC, ATOSB, ATP5F1A, ATP5MJ, ATP6V1A, ATP6V1B2, ATP8B3, ATRX, ATXN1, AUH, AURKA, AVPR1A, AVPR2, B3GALT2, BACH1, BAG1, BAZ1A, BBLN, BBS4, BCAT1, BCHE, BCKDK, BCL2, BCL7B, BHLHE40, BID, BIN1, BLCAP, BLM, BMP5, BNIP3L, BPHL, BPTF, BRD1, BST2, BTBD3, BTBD8, C1QB, C1QBP, C1R, C1S, C1orf105, C1orf21, C2CD3, C6orf62, C8B, CA2, CA3, CALCOCO1, CALD1, CALM1, CAMK2A, CAMK2G, CAMSAP2, CAND1, CAPN6, CAPZA1, CASP3, CASP7, CAV1, CAV2, CAVIN1, CBFB, CBLB, CBR1, CBX3, CBX7, CCDC6, CCDC69, CCL2, CCN1, CCN3, CCN4, CCN5, CCND2, CCNG2, CCRL2, CD14, CD151, CD2, CD200, CD226, CD34, CD36, CD3D, CD44, CD55, CD59, CD63, CD74, CD83, CD86, CD9, CD93, CD99, CDC25B, CDC42EP3, CDH15, CDH5, CDH8, CDK16, CDK2AP1, CDK6, CDK8, CDKN2B, CDKN2C, CEBPG, CELF2, CENPC, CEP164, CEP57, CERS6, CETN2, CFAP20, CFH, CFI, CGREF1, CHAD, CHD1, CHI3L1, CHP1, CHPF, CHRNA1, CHRNB1, CHRND, CHST1, CHST7, CHTOP, CIAPIN1, CIB2, CILP, CIRBP, CIZ1, CKMT2, CLCN5, CLDN5, CLDND1, CLEC10A, CLEC11A, CLPP, CLTA, CLTCL1, CMA1, CNKSR2, CNOT3, CNOT4, COL15A1, COL18A1, COL1A1, COL1A2, COL21A1, COL4A1, COL4A2, COL4A3, COL4A4, COL5A2, COL6A1, COL6A2, COL6A3, COQ2, COQ9, COX10, COX11, COX4I1, COX5A, COX6A2, COX6B1, COX7A1, COX7B, CPE, CPSF1, CPSF4, CPT1A, CRAT, CREB5, CREBBP, CREBZF, CRELD1, CREM, CRIP2, CRY1, CRY2, CS, CSE1L, CSF1R, CSK, CSNK1A1, CSNK2B, CSPG4, CSRP2, CST6, CSTB, CTDNEP1, CTIF, CTNNBIP1, CTNS, CTPS1, CTSB, CTSD, CTSK, CTSL, CTSO, CTSS, CTTN, CX3CL1, CXCL10, CXCL11, CXCL9, CXCR4, CYB5A, CYFIP1, CYFIP2, CYLD, CYP4B1, CYRIA, DAAM2, DAB2, DACH1, DAPK2, DAXX, DCAF1, DCHS1, DCLK1, DCTN6, DDB1, DDN, DDO, DDX11, DDX17, DDX28, DDX46, DDX5, DECR1, DEGS1, DEK, DENND3, DENND4A, DENND5A, DESI2, DHFR, DHPS, DHRS3, DHX38, DIAPH2, DIMT1, DIO2, DIO3, DIP2C, DKK3, DLD, DLG5, DLGAP4, DLK1, DMD, DMPK, DMTF1, DMXL2, DNAJB9, DNAJC11, DNAJC4, DNAJC6, DNALI1, DOCK1, DOCK10, DOCK4, DOP1B, DUSP5, DVL1, DYNC1H1, DYNC1I2, DYNLT1, DYRK3, DZIP3, E2F3, ECPAS, EDNRB, EEF1A1, EFCAB14, EFEMP2, EFNA1, EFNA4, EFNB2, EFR3A, EGF, EGFR, EGR3, EIF1AY, EIF2AK2, EIF2B4, EIF2S3, EIF3A, EIF4E, EIF4E2, EIF4EBP2, ELMO1, EMP1, EN2, ENDOG, ENO1, ENO3, ENPEP, ENTREP1, ENTREP3, EPB41L1, EPB41L3, EPB42, EPHB3, EPS15, EPS8, ERAP1, ERBB3, ERC1, ERCC1, ERCC5, ERCC6, ERLIN1, ESM1, ESRRA, ETF1, ETFA, ETFB, ETHE1, ETS1, ETV5, EVI2A, EVI2B, EXOC3, EXOC7, EXOSC10, EXOSC7, EXT1, EZH1, EZR, F13A1, F3, FABP3, FABP4, FABP5, FADD, FADS3, FAM114A1, FAM171A1, FAM50A, FAM50B, FAM76A, FASTK, FAT1, FBLN1, FBLN5, FBXL4, FBXO21, FCER1G, FCGR2B, FCGRT, FCN1, FCN3, FDX1, FDXR, FGF1, FGL2, FGR, FH, FHIT, FHL1, FKBP1A, FLI1, FLNC, FLOT1, FLOT2, FLT1, FMOD, FMR1, FOSL2, FOXC1, FOXN2, FOXO1, FOXO3, FPR3, FRAT2, FRY, FSCN1, FST, FTL, FUBP1, FUCA1, FUT1, FZD6, GABARAPL2, GABPA, GADD45A, GADD45B, GARS1, GATB, GATD3, GATM, GBF1, GBP2, GCDH, GCN1, GCSH, GDE1, GDI2, GEM, GGCT, GHITM, GHR, GIGYF2, GJA1, GJA4, GLOD4, GLRX, GLUD1, GM2A, GNAL, GNG11, GNG5, GNL2, GNLY, GOT2, GPAA1, GPNMB, GPRASP1, GPT, GPX1, GPX3, GPX4, GRAMD4, GREB1, GREM1, GRHPR, GSTO1, GSTT1, GTF2A2, GTF2F1, GTF2I, GTPBP6, GUCY1A1, GUCY1A2, GYG1, GYPA, GYS1, GZMA, GZMH, H1-2, H1-6, H2AZ2, H2BC21, H2BC4, H2BC6, H3-3A, HABP4, HBEGF, HCLS1, HDAC1, HDAC3, HDAC4, HDC, HDDC2, HDGF, HELZ, HEPH, HERC4, HEXA, HEXB, HEXIM1, HIBCH, HLA-DOA, HLA-DOB, HLA-DPA1, HLA-DQA1, HLA-DRA, HLA-F, HLX, HMBS, HMGB2, HMGCL, HMGCR, HMMR, HMOX1, HNRNPC, HNRNPDL, HOMER2, HOMER3, HOXA1, HOXB2, HOXB7, HPGDS, HPN, HS2ST1, HSBP1, HSD11B1, HSF2, HSP90AB1, HSPA6, HSPA9, HSPB6, HSPD1, HSPG2, HTRA1, HUWE1, IAH1, ICAM1, ICAM3, ICMT, ID2, IDH1, IDH3A, IDO1, IFFO1, IFI16, IFI27, IFIT1, IFIT2, IFIT3, IFIT5, IFITM1, IFNAR2, IFNGR2, IFT20, IFT25, IGF1, IGFBP2, IGFBP5, IGFBP7, IGSF6, IK, IKBKB, IL10RB, IL1R2, IL32, IL3RA, IL6R, IL7R, ILK, IMP4, IMPA1, IMPDH2, INHBB, INPP5A, INPP5J, INSIG1, INSIG2, IP6K1, IQGAP1, IQSEC1, IRAG2, IRF3, IRF7, IRF8, IRGC, ISCA1, ISCU, ISG15, ITGA7, ITGB3BP, ITIH4, ITM2A, ITM2B, ITPKB, ITPRID2, ITSN2, JADE2, JAM3, JCAD, JMJD1C, JUN, KALRN, KAT2A, KAT2B, KAZALD1, KCNA5, KCNC1, KCNC4, KCND3, KCNJ8, KCNV2, KDELR1, KDM2A, KDM4A, KDM5A, KDM5B, KDM5C, KDM7A, KDR, KHDRBS3, KHK, KIAA0040, KIDINS220, KIF13B, KIF1B, KIF22, KIF2A, KIT, KITLG, KL, KLF10, KLF11, KLF5, KLF6, KLHDC3, KLHL35, KLRB1, KPNA2, KRT10, LAMA4, LAMB1, LAMB4, LAMP2, LAMTOR5, LAPTM5, LARP4B, LAS1L, LASP1, LBP, LCP1, LDHA, LDLR, LETMD1, LGALS1, LGALS3, LGALS3BP, LGI1, LGMN, LILRB5, LIMK2, LIPA, LMNA, LMO1, LMO7, LMOD1, LPCAT3, LRP10, LRP3, LRP4, LRRN3, LSM1, LSM14A, LSM4, LTBP2, LTBP4, LUC7L3, LUZP1, LY86, LYN, LYSET, MACF1, MADD, MAGI1, MAN1A2, MAN2A2, MAN2C1, MANF, MAP2K6, MAP3K5, MAP3K7, MAP4, MAP4K4, MAPK12, MAPKAP1, MAPKAPK2, MAPKAPK3, MAPRE2, MAPRE3, MAPT, MARCHF6, MASP1, MAST2, MAX, MBD4, MBOAT7, MCM4, MCM6, MDC1, MDM2, MDN1, ME2, MECOM, MED8, MEF2A, MEIS2, MEOX1, MET, MFAP2, MFAP3L, MFHAS1, MFN2, MGLL, MGP, MGRN1, MGST2, MICAL2, MID2, MIF, MIOS, MKLN1, MLEC, MLF2, MLX, MLXIP, MMACHC, MMP12, MMP24, MOK, MPC2, MPI, MPP1, MPPE1, MRAS, MRC1, MRPL33, MRPL49, MRPS11, MRPS18B, MRS2, MSL3, MSN, MSR1, MSTN, MSX1, MTCL1, MTIF2, MTMR2, MTMR4, MTSS1, MTX2, MVP, MX1, MX2, MXRA5, MXRA7, MYBPH, MYC, MYD88, MYEF2, MYF6, MYH10, MYH3, MYH8, MYH9, MYL1, MYL4, MYO1B, MYO1D, MYO1F, MYO7A, MYOC, MYOF, MYOG, MYOM1, MYOZ2, MYRIP, MZF1, N4BP2L1, NAMPT, NAP1L1, NASP, NBR1, NCALD, NCOA3, NDC80, NDRG2, NDUFA1, NDUFA2, NDUFA5, NDUFA6, NDUFA7, NDUFA9, NDUFAB1, NDUFB1, NDUFC1, NDUFV1, NECAB3, NEDD4, NEDD4L, NEK2, NEO1, NET1, NFATC3, NFE2L2, NFIL3, NFYA, NGDN, NID1, NID2, NINJ1, NIPBL, NIPSNAP2, NISCH, NKG7, NKTR, NLE1, NME4, NMI, NMT1, NNMT, NOAZFP, NOLC1, NONO, NOS1, NOS3, NOTCH2, NOTCH3, NOTCH4, NPAS2, NPEPPS, NPM1, NQO1, NR1D2, NR2C1, NR4A3, NREP, NRG2, NRP1, NSD2, NSF, NT5C2, NTHL1, NTRK2, NUBP1, NUCB1, NUCB2, NUCLEOLIN, NUFIP1, NUMA1, OARD1, OAS2, OAZ2, OBSL1, ODF2, OIP5, OLFM1, OLFML1, OLFML2A, OLFML2B, OPA1, OPRPN, ORC3, OSBPL8, OSMR, OSTF1, OTUD4, P2RX4, P2RX6, P2RY2, P4HB, PABPC4, PACS2, PADI2, PAFAH2, PAK1, PAM, PAMR1, PAN2, PANX1, PAQR4, PARD3, PARM1, PARN, PARP1, PARVA, PARVB, PBX3, PBXIP1, PCBP1, PCBP2, PCBP4, PCDH17, PCLAF, PCM1, PCNT, PCOLCE, PCSK5, PDE4A, PDE4B, PDE5A, PDE6D, PDGFB, PDGFRB, PDHA1, PDHX, PDK1, PDK2, PDZD2, PEA15, PEG3, PENK, PEX11A, PEX12, PFKFB1, PFKP, PFN1, PGAM2, PGAP4, PGD, PGK1, PGRMC2, PHB1, PHF1, PHF2, PHIP, PHKA1, PHLPP2, PI4K2A, PICK1, PIK3CA, PIK3CG, PIM1, PIR, PITPNB, PITRM1, PKIA, PKIG, PKLR, PKM, PKNOX1, PKP1, PKP2, PKP4, PLA2G2A, PLAU, PLCB2, PLCB4, PLCE1, PLCG2, PLEKHB1, PLEKHO2, PLIN2, PLIN3, PLK4, PLOD1, PLOD2, PLRG1, PLS3, PLTP, PLXNB1, PLXND1, PMP22, PNISR, PNP, PNPLA4, PNRC1, POLD4, POLR2D, POLR2I, POLR2J, POMC, PON2, PPARG, PPFIBP1, PPIA, PPIG, PPM1A, PPM1B, PPM1H, PPP1R12A, PPP1R26, PPP1R3D, PPP1R7, PPP2R3A, PPP2R5B, PPP5C, PQBP1, PRAF2, PRDM1, PRDX1, PRDX6, PRICKLE3, PRKAA2, PRKAB2, PRKAG1, PRKAR1A, PRKAR2B, PRKCA, PRKCI, PRNP, PRP4K, PRPF3, PRPF31, PRPH2, PRPSAP1, PRRC1, PRRC2C, PRRG1, PRSS8, PRUNE2, PSAP, PSG1, PSKH1, PSMA4, PSMB8, PSMC1, PSMC3, PSMC6, PSMD3, PSMD7, PSMD8, PSME4, PSPH, PTBP3, PTDSS1, PTGDS, PTGIS, PTHLH, PTMA, PTN, PTPN20, PTPN4, PTPRB, PTPRM, PTPRN2, PTPRO, PTPRR, PTTG1IP, PUM1, PVALB, PXDN, PYGO1, QSOX1, R3HDM1, RAB11A, RAB11FIP3, RAB11FIP5, RAB13, RAB22A, RAB30, RAB32, RAB3A, RAB40B, RABGAP1L, RAD1, RAD51C, RALB, RALGPS1, RALY, RAP1B, RAP2A, RAPGEF5, RARRES1, RASGRP2, RASGRP3, RASSF2, RBBP7, RBCK1, RBFOX2, RBM14, RBM39, RBM5, RBM6, RBMS3, RBP1, RBPJ, RCAN2, RCBTB2, RCHY1, RCN2, RECK, RELB, REV3L, RFK, RFX5, RGN, RGS10, RHAG, RHBDF1, RHOA, RHOB, RHOBTB1, RHOQ, RIN2, RIPOR2, RIT1, RMND5A, RNASE1, RNF10, RNF144A, RNF19B, RNF5, ROBO1, RPL15, RPL3, RPL3L, RPS28, RPS6KA2, RPS7, RRAD, RRAGD, RRAS, RRM1, RRS1, RSBN1, RSU1, RTCA, RTF1, RTL8C, RUFY3, RUSC1, RUSC2, RXRG, RYR1, RYR3, S100A13, S100A4, S100A8, S100A9, S1PR1, SAFB, SAMD4A, SARS1, SART1, SART3, SASH1, SAT1, SCGB1D1, SCN2B, SCNN1B, SCP2, SDHB, SDHC, SEC14L1, SEC16A, SEC24B, SEC24D, SEC31B, SEL1L3, SELENOW, SEMA3B, SEMA3C, SEMA3F, SEMA4D, SEPTIN4, SEPTIN7, SEPTIN9, SERBP1, SERINC3, SERINC5, SERPINA5, SERPINB1, SERPING1, SERPINH1, SERPINI1, SETDB1, SF3A3, SF3B4, SFMBT1, SFPQ, SGCB, SGCE, SGCG, SGK1, SGMS1, SH2B2, SH3BP5, SH3GL1, SHB, SHMT2, SIK2, SIN3B, SIRPA, SKIC2, SKIL, SLC11A2, SLC1A4, SLC1A7, SLC23A2, SLC25A3, SLC25A40, SLC29A2, SLC2A5, SLC31A2, SLC35A1, SLC35A3, SLC38A6, SLC39A14, SLC4A4, SLC4A7, SLC6A8, SLC7A1, SLC7A6, SLC9A6, SLC9A7, SLK, SLPI, SMAD1, SMAD9, SMAGP, SMARCA1, SMARCC1, SMARCC2, SMG7, SMYD2, SNAP23, SNRNP70, SNX1, SNX3, SNX7, SOCS2, SOX4, SP100, SP4, SPAG9, SPARC, SPARCL1, SPCS2, SPICE1, SPRY1, SPRY2, SPRYD7, SPTA1, SQLE, SQSTM1, SREBF1, SREK1, SRM, SRP54, SRP72, SRPX, SRRM1, SRSF4, SRSF5, SRSF7, SSBP2, ST3GAL6, ST6GAL1, ST6GALNAC2, ST8SIA4, STAB1, STAG1, STAM, STARD8, STAT1, STAT2, STAT6, STK10, STK17A, STK25, STK38L, STK39, STOM, STS, STX16, STX2, SUCLA2, SULF1, SULT2B1, SUPT3H, SUPT5H, SUPT6H, SUPV3L1, SV2B, SVIL, SWAP70, SYF2, SYNCRIP, SYNGR1, SYNGR2, SYNJ2, SYNPO, SYT11, TAB1, TAF12, TBC1D9, TBKBP1, TBL2, TCTA, TEAD3, TENM4, TENT4A, TEP1, TERF2IP, TGFB1I1, TGFB3, TGIF1, TGIF2, TGOLN2, THAP12, THBS3, THBS4, THEMIS2, THSD7A, THUMPD1, THY1, TIMM17A, TIMP4, TKT, TLE2, TLE4, TLE5, TLR5, TM4SF1, TM9SF1, TMCC1, TMED3, TMED5, TMEM11, TMEM123, TMEM186, TMEM243, TMEM59, TNC, TNFRSF1A, TNFRSF21, TNFRSF25, TNKS, TNN, TNNC1, TNNI1, TNRC6B, TOE1, TOR1AIP1, TP53, TP53I11, TPBG, TPM4, TPO, TPPP, TPR, TRA2A, TRAF5, TRAK2, TRAM2, TRIB2, TRIM28, TRIM33, TRIM9, TRIO, TRPC4AP, TRRAP, TSC22D1, TSFM, TSPAN9, TSPYL2, TSPYL4, TSR2, TST, TTBK2, TTLL12, TTLL4, TULP3, TUSC3, TXLNA, TXNIP, TXNL1, TYROBP, U2AF1, U2SURP, UBA1, UBE2C, UBE2E3, UBE2G1, UBE2H, UBE2L6, UBE3C, UBE4A, UBFD1, UBN1, UBQLN2, UBR5, UBXN4, UCHL3, UCKL1, UCP2, ULK1, UNC13B, UNC5B, UPF3A, UQCRB, UQCRC2, UROD, USF2, USO1, USP10, USP5, UTRN, VAMP5, VAMP8, VASH1, VCAM1, VCL, VDAC2, VEGFB, VGLL4, VLDLR, VPS26C, WARS1, WASHC2C, WBP4, WDFY3, WDR1, WDR62, WDR77, WEE1, WIPF1, WNK1, WNT11, WNT4, WSB1, XRCC1, XRCC5, YES1, YKT6, YPEL1, YWHAB, YWHAZ, ZBTB20, ZBTB40, ZBTB5, ZC3H15, ZC3H3, ZDHHC3, ZEB1, ZFHX3, ZFP36, ZFP36L1, ZFP36L2, ZFP37, ZFX, ZMYND11, ZNF207, ZNF211, ZNF22, ZNF23, ZNF24, ZNF266, ZNF274, ZNF45, ZNF84, ZNF91, ZXDA, ZZZ3
Column: JCSM-12-629-s001.xlsx-RRHO_-_Y_RET_vs_disuse-Gene_Symbol
Caption: in Table 2, with full lists of DE (plus RRHO) genes provided in Table **S1**  Table S1. Supporting information  Click here for additional data file

Genes (383): ABCG1, ACTN2, ACTN3, ACTR3, ADA, AKAP3, ALOX5AP, ALPK3, AMFR, ANKRD12, ANXA4, ANXA7, AOC3, APOBEC3C, APOE, ARF3, ARF6, ARHGDIB, ARHGEF9, ARIH1, ARL4C, ARPC1B, ART3, ASB9, ASTN1, BBS4, BGN, BID, BLM, BOLA2, BPHL, BTBD8, C3AR1, CA3, CALU, CAMK2A, CAP1, CAPN6, CASP1, CASP3, CAV2, CAV3, CBR1, CBX7, CCL16, CCL18, CCL5, CCL8, CD14, CD151, CD93, CDH5, CDV3, CEP104, CHN1, CHP1, CHST1, CILP, CKMT2, CLCN5, CLDN5, CNBP, COL15A1, COL18A1, COL1A1, COL1A2, COL3A1, COL4A1, COL4A2, COL5A2, COL6A1, COL6A3, CPS1, CRTAP, CRY1, CSF2RB, CSK, CSPG4, CTNNBIP1, CTSS, CXCL10, CXCL9, DACH1, DDN, DEGS1, DENND5A, DHRS3, DIAPH2, DIMT1, DNAJB9, DNMT1, DZIP3, E2F3, ECPAS, EEF2, EFEMP2, EFNA1, EIF4E, EMP1, EMP2, EMP3, EN2, ENO1, ENPP2, EPB42, ESM1, ETS1, EXOSC10, FABP4, FAT1, FBXL7, FBXO21, FCER1G, FGF9, FGL2, FGR, FHIT, FMOD, FOXN2, FOXO3, FPR3, FSCN1, G3BP2, GALNS, GDPD5, GEM, GLMN, GNG11, GREM1, GUCY1A2, H2BC12, H2BC5, H6PD, HDDC2, HDGF, HHEX, HIBCH, HIF1A, HK2, HLA-DMB, HLA-DPB1, HMG20B, HMGCL, HMGCR, HMHB1, HOXB3, HSD11B1, HSPA6, HSPB1, HSPB2, HSPB6, HSPG2, ICAM2, IDO1, IFI27, IFI44, IFIT1, IFIT3, IFNGR2, IFT25, IGF1, IGFBP2, IGFBP3, IGFBP7, IGSF6, IL3RA, IMPDH2, INSIG1, IQGAP1, IQGAP2, IRAK1, ISCA1, ISG15, ITGAE, ITGAM, ITGB2, ITGB3BP, ITPKB, ITPRID2, JUNB, KAZALD1, KIF1B, KL, KPNA2, LAMA3, LAMA4, LAMB1, LAMC1, LANCL1, LASP1, LBP, LDB2, LILRB5, LIMS1, LIPT1, LMOD1, LPP, LST1, LUZP1, LYPLA1, MAP4K4, MEST, MFHAS1, MGP, MIA2, MKLN1, MLLT11, MSTN, MTCL1, MXRA5, MYBPH, MYF6, MYH3, MYH9, MYO10, MYOZ2, N4BP2L1, NAMPT, NDUFAB1, NFE2L2, NID1, NID2, NNT, NOTCH3, NQO1, NT5C2, NUDC, OAS2, OCRL, ODC1, ODF2, OLFM4, OLFML2B, OTUD4, P2RX5, PABPC1, PANX1, PCDH17, PCDH8, PCNT, PDE4B, PDE4DIP, PDGFRB, PDHA1, PEA15, PECAM1, PEG10, PFN1, PGK1, PICK1, PIGB, PIM1, PINK1, PITPNM1, PKP1, PKP2, PLAU, PLCG2, PLIN2, PLOD1, PLOD2, POLD4, POLR2C, POLR2E, PON2, PON3, POU3F2, PPARA, PPIA, PPIP5K2, PPP1R16B, PPP1R3D, PPP1R7, PRCP, PRDM1, PRKAA2, PRKAB2, PRKAR2B, PRUNE2, PTGDS, PTPRE, PTTG1IP, PUM1, PVALB, PXDN, QPCT, RAB31, RAI14, RAP2A, RASGRP2, RBP1, RCAN1, RCN1, RGL1, RIPOR2, RMND5A, RNASE6, RNF6, RPL3L, RPN2, RRAS2, RUFY3, SASH1, SEC24D, SEPTIN4, SERBP1, SERINC5, SERPINH1, SERPINI1, SGCG, SGTA, SH2B3, SIK2, SLC25A5, SLC39A14, SLPI, SMARCA1, SOCS2, SOX15, SPARC, SPCS2, SRP54, SRSF5, SRSF7, SSX2IP, STAT4, STAT6, SV2B, SYT11, TBC1D9, TFRC, TGFB1I1, TGFB2, TGFB3, THBS4, THY1, TIE1, TJP2, TKT, TLR5, TNC, TNFAIP3, TNFRSF25, TNFSF10, TNPO3, TOB2, TP53I3, TPR, TRAF5, TRAK1, TRAK2, TRAPPC6A, TRIL, TRPC6, TSC22D1, TUFM, TUSC3, UAP1, UBQLN2, UBR2, UCHL1, UCP2, UNG, USP10, USP2, VASH1, VIM, VLDLR, VSTM4, WARS1, WEE1, WIPF1, WNK1, YPEL1, YWHAB, ZBTB16, ZC3H3, ZFP36, ZFP37, ZNF175, ZNF274, ZNF33B, ZNF76
Column: JCSM-12-629-s001.xlsx-RRHO_-_Y_RET_vs_O_RET-Gene_Symbol
Caption: in Table 2, with full lists of DE (plus RRHO) genes provided in Table **S1**  Table S1. Supporting information  Click here for additional data file

Paper: PMC8200445 (part 2 of 2)
